Paper: PMC9613661
Source: Rummagene, which extracts columns of genes from supplementary tables. Genes are given as human symbols even where the study used another organism, and not in the table's order.

Column: 41598_2022_22252_MOESM2_ESM.docx-2-Genes
Caption: Supplementary Information 2
Genes (9): OCLN, SLC14A1, KRT1, XK, SLC2A5, CTSB, MAOB, CRAT, ANXA3

Column: 41598_2022_22252_MOESM2_ESM.docx-4-Mapped_IDs
Caption: Supplementary Information 2
Genes (15): IL5RA, SPAG6, LGSN, TRIP13, SIGLEC8, PCDHGA9, ZNF827, EGR3, PIGC, CLC, PRSS33, PIGW, ZNF599, ALOX15, LPAR3

Column: 41598_2022_22252_MOESM2_ESM.docx-5-Mapped_IDs
Caption: Supplementary Information 2
Genes (14): AMFR, SLC14A1, CRB1, RIOK3, CTSB, OCLN, MPO, CRAT, ZIM2, DACH2, CYBRD1, MAOB, ABCA13, ANXA3

Column: 41598_2022_22252_MOESM2_ESM.docx-7-Down_Genes
Caption: Supplementary Information 2
Genes (15): ZNF608, CYBRD1, ZNF416, MAOB, LPAR3, OCLN, OSBP2, CTSB, TTC39B, ANKRD34B, PNMA2, SACK1A, XK, TRIP13, AMFR

Column: 41598_2022_22252_MOESM2_ESM.docx-10-Up_Genes
Caption: Supplementary Information 2
Genes (7): ZNF827, LPAR3, HSD17B3, TTC39B, IL5RA, TMEM176B, LGSN

Column: 41598_2022_22252_MOESM2_ESM.docx-10-Down_Genes
Caption: Supplementary Information 2
Genes (5): ZNF608, MAOB, ZIM2, DACH2, ABCA13

Column: 41598_2022_Article_22252.nxml--Up-regulate_genes
Caption: To understand the expression patterns in our gene dataset, we candidate 30 up-regulated and 3**1**  Candidate genes with different expressions in brain metastasis patients with SCLC. p-value ≤ 0.05OCLNXLOC_l2_007062ZIM2PNMA2MPOANKRD34BABCA13LOC646627SLC14A1ITLN1CRB1PGK2.00KRT1SLC2A5PGLYRP1FAM83AXKDPCDAMFRTMEM158DACH2OSBP2CRATZNF608CYBRD1CTSBANXA3RIOK3MAOBLOC729870IFT52
Genes (26): PRSS33, EGR3, C1orf87, ZNF827, TM4SF19, PIGW, ZNF416, LPAR3, TRIP13, PCDHGA9, TMEM176A, MYOM2, TMEM176B, TTC39B, HSD17B3, IGIP, ZNF599, PRAMEF20, C1orf105, SIGLEC8, LGSN, CLC, PIGC, IL5RA, ALOX15, SPAG6

Column: 41598_2022_Article_22252.nxml--Down-regulate_genes
Genes (27): AMFR, MPO, SACK1A, TMEM158, PNMA2, RIOK3, PGLYRP1, CRB1, ANKRD34B, ABCA13, DACH2, DPCD, KRT1, CTSB, XK, SLC14A1, ZIM2, IFT52, CRAT, SLC2A5, ZNF608, ANXA3, ITLN1, OSBP2, MAOB, OCLN, CYBRD1
